Paper: PMC9563621
Source: Rummagene, which extracts columns of genes from supplementary tables. Genes are given as human symbols even where the study used another organism, and not in the table's order.

Column: fneur-13-1005670.nxml--Unnamed_8
Caption: was detected in 16 (73%) of the 22 probands of this cohort (Figure 1; **Table 2**)  Causative and likely causative genetic variants identified in the study cohortSCA3SCA48SPG46ARSACSPLANSPG76PEBATSPG5SPG30SPG11
Genes (8): ATXN3 CAPN1 GBA2 KIF1A SACS SPG11 STUB1 TBCD

Column: Table_1.XLS-HSP_HSP_Like_Genes-ABCD1
Caption: Click here for additional data file
Genes (102): ABHD12 AFG3L2 AIMP1 ALDH18A1 ALS2 AMPD2 AP4B1 AP4E1 AP4M1 AP4S1 AP5Z1 ARG1 ARL6IP1 ARSI ATL1 ATP13A2 ATP2B4 B4GALNT1 BICD2 BSCL2 C19orf12 CAPN1 CAV1 CCT5 CPT1C CYP27A1 CYP2U1 CYP7B1 DARS2 DDHD1 DDHD2 DNM2 DSTYK DYNC1H1 ELOVL4 ENTPD1 ERLIN1 ERLIN2 EXOSC3 FA2H FLRT1 GAD1 GALC GBA2 GJC2 GRN HSPD1 IFIH1 KANK1 KIF1A KIF1C KIF5A L1CAM LMNB1 LYST MAG MARS2 MFN2 MTPAP MTRFR NEFL NIPA1 NT5C2 OPA3 PGAP1 PLA2G6 PLP1 PNPLA6 POLR3A RAB3GAP2 RARS1 REEP1 REEP2 RETREG1 RPIA RTN2 RUBCN SACS SLC16A2 SLC25A15 SLC33A1 SPART SPAST SPG11 SPG21 SPG7 TDP2 TECPR2 TFG TUBB2A UBAP1 UCHL1 USP8 VPS13D VPS37A WASHC5 WDR48 WWOX ZFR ZFYVE26 ZFYVE27 ZNF592

Column: Table_1.XLS-HCA_Genes-CABC1
Caption: Click here for additional data file
Genes (127): CACNA1A CACNA1G CAV1 CC2D2A CCDC88C CEP290 CHP1 CLN5 CLN6 COA7 COX20 CP CSPP1 CSTB CWF19L1 CYP27A1 CYP7B1 DARS2 DNAJC19 DNAJC3 EIF2B1 EIF2B2 EIF2B3 EIF2B4 EIF2B5 ELOVL5 EP300 FAT1 FAT2 FGF14 FLVCR1 FXN GBA2 GDAP2 GOSR2 GRID2 GRM1 GRN HEXA HEXB INPP5E ITPR1 KCNC3 KCND3 KCNJ10 KCTD7 KIAA0586 KIF1C KIF26B L2HGDH LAMA1 LYST MAN2B1 MARS2 MKS1 MME MRE11 MTPAP MTTP NEU1 NKX6-2 NPC1 NPC2 NPHP1 OPA1 OPA3 PCNA PDYN PHYH PIK3R5 PLA2G6 PLD3 PMM2 PMPCA PNKP PNPLA6 POLG POLR3A PRICKLE1 PRKCG PUM1 RFC1 RNASEH1 RNF216 RPGRIP1L RUBCN SACS SAR1B SCARB2 SCYL1 SETX SGSH SIL1 SLC17A5 SLC6A19 SLC9A1 SNX14 SPG11 SPG7 SPTBN2 STUB1 SYNE1 SYT14 TCTN2 TDP1 TDP2 TGM6 THG1L TMEM216 TMEM67 TPP1 TRPC3 TTBK2 TTC19 TTPA TUBB2A TWNK UBA5 VAMP1 VLDLR VPS13D VWA3B WDR73 WDR81 WWOX XRCC1 ZNF592

Column: Table_1.XLS-Leukoencephalopathy_Genes-AARS2
Caption: Click here for additional data file
Genes (186): ABAT ABCD1 ACOX1 ADAR ADGRG1 AIMP1 ALDH3A2 AMACR APP ARSA ARSL ASPA ATP13A2 ATP7A ATP7B ATPAF2 AUH BCAP31 BCS1L BOLA3 C19orf12 CLCN2 COASY COL4A1 COQ2 COQ8A COQ9 COX10 COX15 COX6B1 CP CSF1R CTC1 CYP27A1 CYP2U1 CYP7B1 D2HGDH DARS1 DARS2 DCAF17 DDC DGUOK DLD EARS2 EIF2B1 EIF2B2 EIF2B3 EIF2B4 EIF2B5 ERCC6 ERCC8 ETFDH ETHE1 FA2H FASTKD2 FKTN FOLR1 FOXRED1 FTL FUCA1 GALC GAN GBE1 GCDH GFAP GFM1 GJA1 GJB1 GJC2 GLA GLB1 GLRX5 GTF2H5 HEPACAM HEXA HEXB HSD17B4 HSPD1 HTRA1 HYCC1 IBA57 L2HGDH LMNB1 MCCC1 MGP MLC1 MLYCD MPLKIP MPV17 MRPS16 NDUFA1 NDUFA10 NDUFA11 NDUFA12 NDUFA2 NDUFA9 NDUFAF1 NDUFAF2 NDUFAF3 NDUFAF4 NDUFB3 NDUFS1 NDUFS2 NDUFS3 NDUFS4 NDUFS6 NDUFS7 NDUFS8 NDUFV1 NDUFV2 NFU1 NKX6-2 NOTCH3 NPC1 NPC2 NUBPL OCLN OCRL PANK2 PC PEX1 PEX10 PEX12 PEX13 PEX16 PEX2 PEX26 PEX3 PEX5 PEX6 PEX7 PHGDH PHYH PLA2G6 PLP1 POLG POLG2 POLR1C POLR3A POLR3B PPT1 PRF1 PSAP PSAT1 PYCR2 RARS1 RNASEH2A RNASEH2B RNASEH2C RNASET2 RPIA RRM2B SAMHD1 SCO1 SCO2 SCP2 SDHA SDHAF1 SDHB SLC16A2 SLC17A5 SLC25A1 SLC25A12 SLC25A4 SOX10 SPART SPAST SPG11 SPG21 SPG7 STX11 STXBP2 SUMF1 SURF1 TACO1 TRAPPC9 TREM2 TREX1 TUBB4A TUFM TYMP TYROBP UNC13D VPS11 WDR45 ZFYVE26
